Source: Rummagene, which extracts columns of genes from supplementary tables. Genes are given as human symbols even where the study used another organism, and not in the table's order.

Genes (5): ASPM, EFEMP1, FOXL2, GAPDH, TOP2A
Column: 41598_2020_66872_MOESM1_ESM.docx-0-Symbol
Caption: derived from endometrial cancer cells could be taken up by normal endometrial cells (Figure **S**)  Supplementary Information

Genes (9): CFB, CP, EFEMP1, FOXL2, P2RY14, SFRP4, SLC7A5, SPP1, TFF3
Column: 41598_2020_Article_66872.nxml--Gene_symbol
Caption: criteria of adjust P-value <0.05 and |logFC | >1.0, we identified a total of 2**3**  Top 10 differentially expressed genes in GSE115810SFRP4HAND2-AS1FOXL2EFEMP1P2RY14SLC7A5CFBSPP1CPTFF3

Paper: PMC7299953
